Paper: PMC13756921
Gene lists read by software from the paper's tables and supplementary files (Rummagene). Names were converted to human gene symbols, whatever the organism studied; row order is not kept.

Column: 12876_2026_5195_MOESM2_ESM.docx-1-Gene_name
Genes (998): AATF ACAT1 ACTA2 ADAMTS1 ADAMTS2 ADAMTSL2 ADGRA2 ADGRF5 ADISSP ADRM1 AEBP1 AFF4 AFM AHCY AK3 AK4 AKR1A1 AKR1C1 AKR1C3 AKT1S1 ALDOC ALG3 ALKBH2 ALYREF AMFR ANAPC11 ANAPC5 ANAPC7 ANLN ANP32B ANTXR1 AOC3 AP2S1 APLNR APOLD1 APOM ARFIP2 ARHGEF12 ARL16 ARL8A ARPC1A ARPC3 ASF1B ASPM ASPN ATAD3A ATIC ATP5F1E ATP5IF1 ATP5MC1 ATP5MC2 ATP5ME ATP5MF ATP5MJ ATP5MK ATP5PD ATP5PO ATP6V0B AUP1 AURKA AURKAIP1 AURKB B3GAT3 BABAM1 BANF1 BCAT2 BCCIP BCL2L12 BGN BID BIRC5 BLOC1S1 BLOC1S4 BOP1 BPNT2 BRIX1 BRMS1 BTF3 BUD23 C11orf96 C17orf58 C1RL C4BPA C6 C7 C8A CACYBP CALCRL CALD1 CAVIN1 CBR4 CCDC12 CCDC124 CCDC137 CCDC167 CCDC3 CCDC80 CCHCR1 CCN1 CCN2 CCNB1 CCNB2 CCT3 CCT6A CCT7 CD248 CD34 CD59 CD81 CD93 CDC20 CDC25C CDC37L1 CDC45 CDC6 CDCA5 CDCA8 CDH5 CDK1 CDKN2A CDKN2C CDKN3 CDT1 CENPA CENPF CENPM CENPU CENPV CENPW CENPX CEP131 CFHR4 CHAF1A CHCHD1 CHCHD2 CHCHD4 CHRAC1 CHST13 CISD1 CISD3 CKS1B CKS2 CLEC14A CLEC3B CLTA CNPY3 COA3 COA4 COA6 COA7 COASY COL14A1 COL15A1 COL18A1 COL1A1 COL3A1 COL4A1 COL4A2 COL5A1 COMMD4 COMMD5 COMMD7 COPE COPRS COPS6 COPZ1 COQ3 COQ9 COX14 COX17 COX5A COX5B COX6A1 COX6B1 COX6C COX7A2 COX7B2 COX7C COX8A CPB2 CPSF3 CPSF4 CREB3L4 CRHBP CRIP2 CRISPLD2 CRK CSAD CSE1L CSNK2B CSRNP1 CSTB CTAG2 CTSO CUTA CXCL12 CYB561D2 CYB5D2 CYBRD1 CYC1 CYP4V2 CYYR1 DAZAP1 DBI DCAF13 DCN DCTPP1 DDC DDX39A DDX49 DDX56 DHODH DMAP1 DNASE1L3 DNTTIP1 DONSON DPH2 DPM2 DPT DPY30 DRAP1 DRG1 DSN1 DTL DTYMK DUS1L DUSP16 DUSP9 DXO DYNC2I2 DYNLRB1 E2F1 EBNA1BP2 EBP ECM1 EDF1 EDNRB EEF1A2 EEF1AKMT4 EEF1B2 EFEMP1 EFTUD2 EGR1 EHD2 EIF2B1 EIF2B3 EIF2S2 EIF3B EIF3F EIF3I EIF4A3 EIF4E2 EIF4EBP1 EIF6 ELF1 ELFN1 ELK3 ELOB ELOC EMC9 EMG1 EMILIN1 EMP1 ENDOD1 ENG ENHO ENO1 ENY2 EPAS1 ERAL1 ERGIC3 ERI3 ERP29 ESAM ETFB ETFDH ETS1 EXOSC2 EXOSC4 EXOSC5 EZH2 F2R F9 FAM107B FAM167B FAM171A1 FAM50A FARSB FASTKD4 FAU FBLN2 FBLN5 FBN1 FCN3 FEN1 FGA FHL1 FILIP1L FKBP11 FKBPL FLAD1 FNDC3A FOS FOSB FOXM1 FTL FUCA2 GABARAPL1 GADD45GIP1 GALT GAS6 GEM GGCT GGT5 GINS1 GINS2 GJA4 GLO1 GLOD4 GLYATL1 GMPPA GNG11 GNL2 GNL3 GOLM2 GPANK1 GPATCH3 GPN3 GPR88 GPS1 GRK6 GSDMD GTF3A GTF3C6 H2AX H2AZ1 HAUS1 HAX1 HDAC1 HEG1 HERPUD1 HES6 HEYL HIGD2A HINT1 HJURP HM13 HMBS HMGB2 HMGN2 HMMR HPX HRAS HRCT1 HSBP1L1 HSF1 HSPA4 HSPB9 HSPBP1 HSPD1 HSPE1 HSPG2 HTRA1 ID3 IFI35 IFT25 IGF2BP1 IGFBP5 IGFBP7 IK IL1R1 IL6ST IMP3 IMPDH2 INMT INTS11 ITGB1 ITPA ITPKA JAGN1 JPT1 JTB JUNB KAT2A KAT2B KCTD12 KCTD6 KDM1A KDR KIF20A KIF22 KIF2C KIF4A KIFC1 KLF2 KLHDC3 KNSTRN KPNA2 LAGE3 LAMB2 LAMC3 LAMP2 LAMTOR5 LAPTM4B LBH LHFPL6 LIG1 LMNB1 LMO2 LRRC32 LRRC61 LSM10 LSM2 LSM3 LSM4 LSM5 LTBP2 LTBP4 LTV1 LUM LXN LYAR MAD2L2 MAGOH MALSU1 MBTPS1 MCM2 MCM3 MCM4 MCM5 MCM6 MCM7 MCRIP1 MCRIP2 MDFIC MED8 MEGF6 MELK METTL1 METTL23 METTL26 MFAP4 MFGE8 MGP MIEN1 MIIP MIS18A MIX23 MKI67 MLST8 MMAB MMRN2 MOGAT3 MOV10 MPC2 MPST MRGBP MRPL11 MRPL12 MRPL13 MRPL14 MRPL17 MRPL18 MRPL20 MRPL23 MRPL24 MRPL27 MRPL33 MRPL36 MRPL37 MRPL40 MRPL45 MRPL47 MRPL51 MRPL52 MRPL57 MRPL58 MRPS12 MRPS15 MRPS16 MRPS2 MRPS21 MRPS23 MRPS26 MRPS34 MRPS7 MRTO4 MTARC2 MTX1 MVD MYBL2 MYL6B MYOF MZT2B NAA10 NABP2 NACA NARF NASP NAT9 NCAPG NCAPH2 NCBP2AS2 NDC1 NDC80 NDRG1 NDUFA12 NDUFA2 NDUFA6 NDUFA8 NDUFAB1 NDUFAF3 NDUFAF8 NDUFB10 NDUFB11 NDUFB3 NDUFB4 NDUFB6 NDUFB9 NDUFS5 NDUFS6 NECAB3 NEDD8 NEK2 NELFCD NELFE NENF NFYC NGFR NHP2 NME1 NOC4L NOL11 NOL7 NOP10 NOP16 NOP56 NOSIP NOTCH3 NPM1 NPM3 NPRL2 NR1H3 NR2F2 NR2F6 NR4A1 NRP1 NSMCE1 NSMCE2 NSUN5 NT5C NT5C3B NTHL1 NTN4 NUDC NUDT1 NUDT16L1 NUDT2 NUF2 NUP85 NXT1 OGFR OIT3 ORAI3 OSBP OXLD1 PA2G4 PAK1IP1 PAXX PBK PCBP2 PCNA PCSK9 PCYT2 PDCD5 PDGFRB PDZD11 PECAM1 PES1 PFDN2 PFDN4 PFDN6 PGAM5 PGD PGP PHB1 PHF5A PHLDA1 PHPT1 PIEZO1 PIGU PIH1D1 PIK3IP1 PINK1 PITPNA PLAT PLK1 PLPP3 PLSCR4 PLVAP PMF1 PMVK POC1A PODN PODXL POLD2 POLDIP2 POLE3 POLR2G POLR2H POLR2I POLR2K POLR2L POLR3K POMP POP5 POP7 POSTN PPIA PPIL1 PPM1G PPP1CC PPP1R14A PPP1R16A PPP1R35 PQBP1 PRADC1 PRDX1 PRDX5 PRDX6 PRELID1 PRELP PRPF19 PRPF31 PRPF6 PRSS23 PSENEN PSMA1 PSMA4 PSMA5 PSMA7 PSMB1 PSMB2 PSMB3 PSMB4 PSMB7 PSMC3 PSMC4 PSMC5 PSMD11 PSMD13 PSMD3 PSMD4 PSME1 PSME2 PSMG1 PSMG3 PTPRU PTRH2 PTTG1 PUF60 PUS1 PXDN PYCR1 PYCR2 PYCR3 PYM1 QARS1 RAB13 RABGGTB RAC3 RACGAP1 RACK1 RAI2 RAMP2 RAMP3 RAN RANBP1 RARS1 RBIS RBM10 RBM8A RCAN2 RCC1 RECQL4 REXO4 RFC2 RFC3 RFC4 RFC5 RFNG RGCC RMI2 RMP24 RNASEH2C RND3 RNF181 ROMO1 RPA3 RPF1 RPF2 RPL11 RPL12 RPL13A RPL14 RPL18 RPL18A RPL19 RPL21 RPL23 RPL23A RPL24 RPL26L1 RPL27 RPL27A RPL28 RPL29 RPL30 RPL31 RPL32 RPL34 RPL35 RPL35A RPL36 RPL36AL RPL37 RPL37A RPL38 RPL39 RPL4 RPL5 RPL6 RPL7 RPL7A RPL8 RPL9 RPLP0 RPLP1 RPLP2 RPP25L RPS11 RPS12 RPS13 RPS14 RPS15 RPS15A RPS16 RPS18 RPS19 RPS19BP1 RPS2 RPS20 RPS21 RPS24 RPS26 RPS27 RPS27A RPS28 RPS29 RPS5 RPS6 RPS7 RPS8 RPS9 RPSA RPUSD1 RRM2 RRP1 RRP36 RRP7A RRP9 RUVBL2 S1PR1 SAC3D1 SACK1D SAE1 SARAF SART1 SCAND1 SCML1 SCNM1 SDF2L1 SDHAF2 SEC61B SEC61G SEL1L SEM1 SERBP1 SERINC1 SERPINF1 SERPING1 SF3A2 SF3A3 SF3B5 SF3B6 SFN SFRP4 SFXN4 SGF29 SHARPIN SIAE SIGMAR1 SKA1 SLC12A4 SLC1A1 SLC25A22 SLC25A38 SLC25A39 SLC26A6 SLC2A10 SLC2A4RG SLC38A2 SLC39A5 SLC41A2 SLC50A1 SLC66A1 SLCO2A1 SLIRP SLX9 SMDT1 SMIM26 SMLR1 SMOC2 SNF8 SNRNP25 SNRPA SNRPA1 SNRPB SNRPB2 SNRPC SNRPD1 SNRPE SNRPF SNRPG SNU13 SNX8 SOAT2 SORBS2 SPAG5 SPARC SPC24 SPC25 SPRY1 SPTBN1 SQLE SRM SRPRB SRRT SRSF2 SS18L2 SSBP1 SSNA1 SSU72 SSX1 STEAP3 STING1 STIP1 STMN1 STOML2 SUCLG2 SULF1 SULF2 SURF2 SUSD6 SUV39H1 SWI5 SYNPO TACC3 TAF11 TAF12 TAF9 TAGLN TALDO1 TARDBP TCEA3 TCF19 TCIM TEDC2 TERF2IP TFPT TGFBR2 TGOLN2 THBD THBS1 THBS2 THOC6 THOC7 THPO THY1 TIE1 TIMCC TIMELESS TIMM10 TIMM17B TIMM50 TIMM8B TIMM9 TIMP3 TINAGL1 TK1 TKT TLCD1 TMA7 TMEM101 TMEM106C TMEM115 TMEM119 TMEM126A TMEM141 TMEM14A TMEM14B TMEM160 TMEM203 TMEM204 TMEM223 TMEM256 TMEM258 TMEM47 TMEM52 TMEM69 TMEM97 TNS1 TNS2 TOMM7 TOP1MT TOP2A TP53I11 TPI1 TPRKB TPX2 TRAF2 TRIAP1 TRIM28 TRIP13 TRMT1 TRMT112 TRMT2A TROAP TRPT1 TSC22D1 TSEN34 TSEN54 TSLIG1 TSSC4 TTC1 TUBG1 TUSC2 TWF2 TXN TXNIP TXNL4A UBA52 UBE2C UBE2H UBE2J2 UBE2M UBE2S UBE2T UBL5 UCK2 UCKL1 UQCC2 UQCC5 UQCR10 UQCRB UQCRH URM1 UROD USE1 UTP18 UTP6 UXT VPS25 VPS29 VWF WDR4 WDR77 XTBD1 YARS1 YBEY YBX1 YIF1A YIF1B ZBTB4 ZC3H13 ZCCHC17 ZCCHC24 ZDHHC12 ZDHHC18 ZFAND2A ZFAND2B ZFP36 ZMYND19 ZNF367 ZNF787 ZNHIT2 ZNRD2 ZWINT

Column: 12876_2026_5195_MOESM2_ESM.docx-2-Gene_name
Genes (648): AADAT ACKR5 ACLY ACSL1 ACSL4 ACSM3 ACSM5 ADAM15 ADAMTS13 ADGRG7 ADH1A ADH1B ADH1C ADH4 ADM2 ADRA1A ADRA2C AFM AFP AGXT2 AKR1B10 AKR1C3 AKR1D1 AKR7A3 ALB ALDH3A1 ALDH8A1 ALDOB ALPL ANGPTL6 ANKRD52 ANLN ANXA10 ANXA2 AOX1 AP5Z1 APLN APOA1 APOA5 APOF ARHGEF11 ARL16 ASF1B ASPDH ASPG ASPM ATAD2 ATF5 ATP6V1C1 AURKA AURKB AVPR1A AZGP1 BAIAP2L2 BBOX1 BCAT2 BCHE BCO2 BHMT BICDL1 BIRC5 BLTP2 BLVRA BMP10 BMPER BOP1 BSG BUB1 BUB1B C12orf75 C1QL1 C1QTNF1 C1orf198 C1orf35 C6 C7 C8A C8orf33 C9 CACYBP CAD CAMK2N2 CAP2 CAPG CASTOR2 CCDC137 CCDC34 CCHCR1 CCL20 CCL23 CCL25 CCNA2 CCNB1 CCNB2 CCNE1 CCT3 CD24 CD34 CD5L CDC20 CDC25C CDC45 CDC6 CDCA3 CDCA5 CDCA8 CDHR2 CDK1 CDKN2A CDKN2C CDKN3 CDT1 CENPA CENPF CENPH CENPM CENPU CENPW CEP131 CEP55 CETP CFHR3 CGREF1 CHAF1A CHKA CHST4 CKS1B CKS2 CLDN15 CLEC1B CLEC4M CLK2 CLRN3 CLTRN CNDP1 CNIH4 COA6 COL15A1 COL1A1 COL4A1 COL4A2 COL5A3 COLEC10 COLEC11 COX4I2 COX7B2 COXFA4L2 CPLX2 CPS1 CRHBP CRIP3 CRP CSRNP1 CTHRC1 CTSA CUL7 CXCL12 CXCL14 CXCL2 CYP17A1 CYP1A1 CYP1A2 CYP26A1 CYP2A6 CYP2A7 CYP2B6 CYP2C19 CYP2C8 CYP2C9 CYP2E1 CYP39A1 CYP3A4 CYP4A11 CYP4A22 CYP4F2 CYP8B1 DBH DBN1 DBNDD1 DCN DDX39A DENND4B DEPDC1B DHX34 DIPK2B DIRAS3 DLGAP5 DNASE1L3 DPT DSCC1 DSN1 DTL DTX1 DTYMK DUSP9 E2F1 ECM1 ECT2 EEF1A2 EFNA4 EGR1 EHMT2 ENAH ENO3 ENTREP3 EPS8L3 ESM1 ESR1 ETV4 EXO1 EZH2 F9 FABP1 FABP4 FAM111B FAM180A FAM222A FAM50A FASN FBLIM1 FBP1 FCN2 FCN3 FDPS FEN1 FETUB FGB FLAD1 FLVCR1 FOS FOSB FOXM1 FOXS1 G6PD GABRE GBA1 GBP2 GCGR GDF2 GHR GINS1 GINS2 GLI4 GLMP GLYAT GLYATL1 GMNN GNAZ GNMT GOLGA8B GOLM1 GPAA1 GPC3 GPD1 GPSM1 GRAMD1A GREM2 GSTA2 GSTZ1 GTSE1 H2AX H2AZ1 H4C8 HAMP HAO2 HBA2 HBB HDAC11 HES6 HGF HGFAC HGH1 HHIP HJURP HKDC1 HMGA1 HMGB2 HMMR HOXA13 HP HPD HPGD HPX HRCT1 HRG HSD11B1 HSD17B13 HSD17B6 HSF4 HSP90AB1 HSPB1 IGF2BP1 IGF2BP2 IGFALS IGFBP1 IGFBP3 IGSF3 IL13RA2 IL3RA ILF2 INMT IQGAP3 IRAK1 ISX ITGA6 ITLN1 ITPKA JCAD JCHAIN JPT1 KAT2A KBTBD11 KCND3 KCNN2 KDM8 KHDC4 KIF11 KIF18B KIF20A KIF22 KIF2C KIF4A KIFC1 KIFC2 KLF13 KMO KPNA2 KRT23 LAGE3 LAMC1 LAPTM4B LCAT LCN2 LECT2 LIFR LMNA LMNB1 LMNB2 LOXL2 LPA LRCOL1 LRRC1 LRRC14 LSM4 LY6E LYVE1 LYZ MAD2L1 MAFG MAGEA1 MAGEA3 MANF MAPK8IP2 MARCO MAT1A MBL2 MCAM MCM2 MCM3 MCM4 MCM5 MCM6 MCM7 MDK MELK MFAP3L MFAP4 MFSD2A MKI67 MMP11 MMP14 MOGAT2 MPZ MRAP2 MROH1 MRPS21 MSTO1 MT1A MT1E MT1F MT1G MT1H MT1M MT1X MT2A MTHFD1L MTMR11 MUC13 MXD3 MYBL2 MYO15B NABP2 NAT2 NAT9 NCAPD2 NCAPG NDC80 NECAB3 NEK2 NELFE NES NEU1 NGFR NHSL3 NMB NME1 NNMT NOTCH3 NPY1R NQO1 NR2C2AP NRM NSMCE2 NT5DC2 NTF3 NUDT1 NUF2 NXPH4 OIT3 OLFML2A OLFML2B OR2I1 ORC1 ORM1 OXLD1 OXT P3H4 P4HA2 PABPC1L PAFAH1B3 PBK PCBP4 PCK1 PCNA PCNX3 PDGFA PDLIM7 PDZK1IP1 PEA15 PEG10 PFDN6 PGC PGLYRP2 PGP PHLDA1 PHPT1 PIGC PIGU PKM PKN1 PKN3 PLG PLK1 PLOD3 PLP2 PLPPR2 PLVAP PODXL POLD1 POLR2K PON1 PPOX PPP1R16A PPP1R35 PRCC PRG4 PROZ PSMD4 PSMG3 PSPH PTH1R PTP4A3 PTTG1 PYCR1 PYGB PYGO2 PZP RAB11FIP4 RACGAP1 RAD51AP1 RBIS RBM3 RBP7 RCAN1 RDH16 RECQL4 REG1A REG3A RETREG1 RFC4 RFX5 RFXANK RGS5 RHNO1 RMI2 RND3 ROBO1 RPL22L1 RPL30 RRM2 RRS1 RUSC1 S100A10 S100P SAA1 SAA2 SAC3D1 SACK1D SACK1H SAMD1 SBF1 SCAMP3 SCNM1 SCRIB SDS SEMA3F SERPINA11 SERPINE1 SEZ6L2 SF3B4 SFN SFRP5 SHBG SKA1 SKA3 SLC10A1 SLC22A1 SLC22A10 SLC22A11 SLC25A47 SLC26A6 SLC27A5 SLC39A5 SLC50A1 SLC51B SLC52A2 SLC6A8 SLC7A2 SLCO1B3 SMG5 SMIM24 SNCG SNRPB SNRPC SNRPE SOCS2 SOCS3 SORT1 SOWAHA SOX12 SP5 SPAG5 SPARCL1 SPATC1L SPATS2 SPC24 SPC25 SPINK1 SPON2 SPP1 SPP2 SPSB2 SQLE SRD5A2 SRPX SSR2 SSX1 STAB2 STIP1 STK39 STMN1 SUCO SULT1C2 TACC3 TACSTD2 TAGLN2 TARBP1 TAT TBC1D16 TBX15 TCF19 TCIM TDO2 TEDC2 TESC TFRC THBS4 THEM5 THRSP THY1 TIGD5 TIMD4 TK1 TKT TLCD1 TMEM106C TMEM150B TMEM82 TMSB10 TNFRSF4 TOMM40L TONSL TOP2A TP53I3 TPM2 TPX2 TRAF2 TRAIP TREM2 TRIM16 TRIP13 TROAP TSEN54 TSPAN8 TTC13 TTC36 TTC9 TTK TTR TUBG1 TXNRD1 UBAP2L UBE2C UBE2S UBE2T UCK2 UGT1A4 UGT2B10 UGT2B11 UGT2B7 UHRF1 UPK3A UROC1 USP21 VIPR1 VNN1 VPS45 VPS72 VWF WDR76 ZC3H3 ZG16 ZIC2 ZNF219 ZNF517 ZNF581 ZNF692 ZWINT
